Source: Rummagene, which extracts columns of genes from supplementary tables. Genes are given as human symbols even where the study used another organism, and not in the table's order.

Genes (9): ALCAM CD34 CD44 CXCR4 ITGB3 MCAM NT5E PTPRC THY1
Column: 41375_2021_1275_MOESM1_ESM.docx-1-Target
Caption: aspiration from untreated MDS patients mostly with low or intermediate risk disease (N = **1**)  Supplementary Data

Paper: PMC8478655
